Paper: PMC6756037 (part 3 of 6)
Gene lists read by software from the paper's tables and supplementary files (Rummagene). Names were converted to human gene symbols, whatever the organism studied; row order is not kept.

Column: 41375_2019_392_MOESM7_ESM.xlsx-MBC_signature_genes-Unnamed_1
Caption: downregulated in prePBs and PBs compared with MBC (Supplementary Fig. S8A and Supplementary Table **S4**)  Supplementary Table S4
Genes (2489): ABCA7, ABCB1, ABCB4, ABCC1, ABCF1, ABCG1, ABHD13, ABHD15, ABL1, ABR, ABRAXAS2, ABT1, ABTB1, ACACB, ACAD11, ACAP3, ACCS, ACP5, ACRBP, ACSF2, ACTR3, ADAM17, ADAM28, ADAM8, ADAMTS6, ADAP1, ADARB1, ADAT1, ADAT2, ADCY3, ADD2, ADNP2, ADPGK, AEN, AFDN, AFF3, AFF4, AGBL5, AGFG1, AGO1, AGO2, AGO4, AGPAT4, AHCTF1, AHI1, AHNAK, AHR, AK1, AKAP1, AKAP10, AKAP13, AKAP17A, AKAP8, AKAP8L, AKIP1, AKIRIN1, AKIRIN2, AKNA, AKT2, AKT3, ALKAL2, ALOX5, AMPD2, AMPD3, AMT, ANAPC1, ANAPC16, ANGEL2, ANK3, ANKHD1, ANKLE2, ANKRA2, ANKRD10, ANKRD11, ANKRD13A, ANKRD13C, ANKRD13D, ANKRD33B, ANKRD49, ANKRD6, ANKS6, ANO9, ANTXR2, ANXA11, ANXA2R, AP1B1, AP1S2, AP1S3, AP4S1, AP5B1, APBB1IP, APH1A, APOM, APP, APPL2, AQR, ARAF, ARAP2, ARB2A, AREG, AREL1, ARF1, ARF5, ARFGEF1, ARFGEF2, ARGLU1, ARHGAP12, ARHGAP17, ARHGAP21, ARHGAP24, ARHGAP25, ARHGAP26, ARHGAP4, ARHGAP45, ARHGAP8, ARHGEF1, ARHGEF10, ARHGEF10L, ARHGEF18, ARID1A, ARID1B, ARID2, ARID3B, ARID4A, ARID4B, ARID5A, ARIH1, ARIH2, ARK2N, ARL4A, ARL4D, ARL5A, ARL6IP4, ARL8A, ARMC8, ARMH3, ARPP19, ARRB1, ARRB2, ARRDC2, ARRDC4, ASB6, ASB7, ASH1L, ATAD2B, ATF2, ATF6, ATF7IP, ATF7IP2, ATG14, ATG16L1, ATG16L2, ATG2A, ATG4D, ATG9A, ATP2B1, ATP6V0A2, ATP6V1H, ATP8B1, ATP9B, ATPAF2, ATXN1, ATXN1L, ATXN2L, ATXN7, AUP1, AUTS2, AXIN1, B2M, B3GNT7, B4GALT1, BACE2, BACH1, BACH2, BAG3, BAG4, BAG5, BAIAP3, BAMBI, BANK1, BAP1, BAZ2A, BBIP1, BBS2, BBX, BCAP29, BCL10, BCL2, BCL2A1, BCL3, BCL7B, BCL7C, BCLAF1, BCR, BEND4, BEX2, BEX4, BHLHE40, BICRA, BIN1, BIN3, BIRC3, BLK, BLOC1S2, BLOC1S4, BLTP3B, BMAL1, BMI1, BMPR2, BNIP1, BNIP2, BNIP3L, BOD1L1, BRAF, BRD1, BRD3, BRD4, BRD7, BRI3, BROX, BRPF1, BRWD1, BRWD3, BTBD1, BTBD18, BTBD9, BTG1, BTNL9, BUD13, C11orf21, C11orf58, C11orf96, C12orf42, C1orf162, C1orf35, C1orf52, C1orf56, C2CD3, C2orf69, C3orf62, C4orf46, C5, C6orf136, C8orf58, C9orf72, C9orf78, CA2, CACUL1, CALHM6, CALM1, CAMK1D, CAMK2G, CAMK2N1, CAMKK1, CAMLG, CAPG, CAPN1, CAPN2, CAPN3, CAPRIN2, CAPZA1, CARD11, CARHSP1, CARNS1, CARS2, CASC3, CASP8, CASP9, CAST, CASZ1, CATSPER2, CAVIN2, CBFA2T3, CBLB, CBR3, CBX3, CBX4, CBX5, CBX6, CBX7, CCAR1, CCDC12, CCDC141, CCDC191, CCDC50, CCDC59, CCDC6, CCDC66, CCDC82, CCDC88B, CCDC88C, CCDC91, CCDC92, CCDC93, CCL28, CCL5, CCNB1IP1, CCNE1, CCNI, CCNJ, CCNL2, CCNT1, CCNT2, CCNY, CCR6, CCR7, CCSAP, CCSER2, CCZ1B, CD1C, CD1D, CD22, CD24, CD37, CD44, CD47, CD48, CD52, CD55, CD69, CD72, CD74, CD80, CD82, CD83, CDADC1, CDAN1, CDC14A, CDC40, CDC42, CDC42BPB, CDC42SE2, CDK11A, CDK12, CDK13, CDK16, CDK3, CDK5R1, CDK5RAP1, CDK9, CDKN1A, CDKN2AIP, CDKN2D, CDS2, CDV3, CEBPG, CEBPZ, CELF1, CELF2, CELSR1, CELSR3, CEMIP2, CENATAC, CENPV, CEP120, CEP164, CEP68, CEP85L, CEP95, CFAP184, CFAP20, CFAP36, CFAP410, CFAP44, CFAP45, CFLAR, CGRRF1, CHD1, CHD1L, CHD2, CHD4, CHD6, CHD7, CHD8, CHKA, CHKB, CHML, CHMP2B, CHMP3, CHMP7, CHPT1, CHRAC1, CHST10, CIB1, CIITA, CIRSR, CIZ1, CLASRP, CLCN6, CLCN7, CLEC16A, CLEC2B, CLINT1, CLIP2, CLK1, CLK4, CLMN, CLN8, CLNS1A, CLP1, CLTA, CLU, CLUH, CMTM7, CNKSR2, CNNM2, CNNM3, CNNM4, CNOT2, CNOT7, CNOT8, CNPPD1, CNPY3, CNR1, CNST, COA1, COA5, COBLL1, COG3, COIL, COL18A1, COL4A3, COL4A4, COLGALT1, COMMD6, COPA, COPS2, COQ10A, COQ10B, COQ8A, CORO7, COTL1, COX17, COX19, COX4I1, CPEB2, CPSF4, CPSF6, CPT1B, CR1, CRAMP1, CRCP, CREBBP, CREBRF, CRIM1, CRIP1, CRTAP, CRTC2, CRTC3, CRY1, CRY2, CRYM, CSAD, CSGALNACT1, CSH1, CSNK1D, CSNK1E, CSNK1G2, CSNK1G3, CSNK2B, CSRNP1, CTDSPL2, CTNNB1, CTNNBIP1, CTRL, CTSF, CTSK, CUL1, CUL4A, CUL9, CUX1, CWC25, CWF19L1, CXCL16, CXCR4, CXCR5, CXXC5, CXorf65, CYB561A3, CYCS, CYFIP2, CYLD, CYP2U1, CYRIA, CYRIB, CYTH1, CYTH3, D2HGDH, DALRD3, DAP, DBF4, DBNDD2, DCAF1, DCAF16, DCAF4, DCAF5, DCP1A, DCP2, DCUN1D1, DCUN1D2, DCUN1D5, DDHD2, DDR1, DDX19A, DDX19B, DDX20, DDX21, DDX24, DDX27, DDX28, DDX39A, DDX39B, DDX47, DDX50, DDX52, DDX54, DDX60L, DEDD2, DEK, DELE1, DENND11, DENND3, DENND4A, DENND4B, DENND4C, DENND5A, DENND6A, DEPDC5, DGAT1, DGKA, DGKD, DGKQ, DHX35, DHX36, DHX37, DHX8, DHX9, DIAPH2, DICER1, DIDO1, DIP2B, DIRAS1, DIS3L2, DLG1, DLGAP4, DLL1, DLST, DMAP1, DMD, DMPK, DMRTC1, DNAAF9, DNAH1, DNAJA4, DNAJB14, DNAJB6, DNAJC2, DNAJC27, DNAJC5B, DNAJC7, DNASE1L1, DNHD1, DNMBP, DNMT3A, DNPEP, DNTTIP2, DOCK10, DOK7, DOP1B, DORIP1, DPEP2, DPEP3, DPH1, DPH5, DPP7, DRAM2, DRC8, DSE, DSTYK, DTNBP1, DTX4, DUS3L, DUSP1, DUSP10, DUSP2, DUSP4, DUSP8, DVL1, DYNC1H1, DYNC1LI2, DYNC2I1, DYNLL2, DYNLT1, DYNLT3, DYRK1A, DYRK2, DZANK1, E4F1, EAF1, EAPP, EBF1, EBLN2, ECE1, ECHDC2, ECPAS, EDC4, EED, EEF1A1, EEIG1, EFCAB14, EFHC1, EFHD2, EGR1, EID3, EIF1, EIF1AD, EIF1AX, EIF3A, EIF3F, EIF3H, EIF3M, EIF4A1, EIF4A2, EIF4EBP2, EIF4G3, EIF5, ELF1, ELF2, ELF4, ELK1, ELK4, ELOA, ELOVL1, ELOVL5, EMD, EME2, EMILIN2, EML4, EML6, EMP3, ENC1, ENGASE, ENO3, ENTR1, ENTREP3, EP300, EPB41, EPB41L5, EPC1, EPG5, EPHA4, EPHB6, ERCC1, ERCC3, ERCC6L2, ERGIC1, ERICH1, ERMN, ESS2, ETF1, ETV3, ETV6, EWSR1, EXOC3, EXOC8, EXOSC9, EZH1, EZR, F13A1, FA2H, FADS3, FAM117B, FAM120AOS, FAM133B, FAM156A, FAM167A, FAM168B, FAM184B, FAM193A, FAM193B, FAM199X, FAM204A, FAM209A, FAM209B, FAM228B, FAM24B, FAM53B, FAM76A, FAM76B, FANCM, FARP2, FASTKD5, FBF1, FBLIM1, FBRSL1, FBXL12, FBXL15, FBXL17, FBXL20, FBXL5, FBXO16, FBXO21, FBXO31, FBXO33, FBXO41, FBXO42, FBXO7, FBXW4, FCER2, FCF1, FCGR2A, FCHSD1, FCMR, FCRL1, FCRL2, FCRL3, FDFT1, FDXACB1, FFAR1, FGD3, FGF9, FGR, FHIP1B, FHIP2A, FHIP2B, FHL1, FKBP1B, FLNA, FLNB, FLT1, FLT3LG, FLYWCH1, FMNL1, FNBP1, FNBP4, FNIP1, FOS, FOSB, FOSL2, FOXJ2, FOXK1, FOXK2, FOXP1, FOXP4, FRMD3, FRMD8, FRS2, FRY, FRYL, FTH1, FUBP1, FUBP3, FUS, FXR1, FXYD5, FYN, FYRD1, FYTTD1, FZR1, GAB2, GABBR1, GABPA, GABPB1, GAK, GALNT10, GALNT11, GALNT12, GAPT, GARRE1, GATA2, GATAD1, GATAD2A, GCC1, GCH1, GCNA, GCNT2, GCNT7, GCOM1, GDAP2, GDF11, GDPD5, GET4, GFOD1, GGA1, GGA2, GGA3, GGNBP2, GID8, GIT2, GKAP1, GLTP, GLYR1, GMEB2, GMIP, GNA12, GNA13, GNAZ, GNE, GNG11, GNG7, GNL1, GNL3, GNMT, GNRH1, GOLGA4, GOLGA6L10, GOLGA8A, GON4L, GORAB, GOSR2, GP1BB, GPATCH2L, GPATCH3, GPATCH8, GPBP1L1, GPCPD1, GPM6A, GPR146, GPR18, GPR183, GPR65, GPRASP1, GPS2, GRAMD1C, GRK2, GRK3, GRK5, GSAP, GSE1, GSK3B, GSN, GSPT1, GTF2A2, GTF2F1, GTF3C1, GTF3C2, GTF3C4, GTF3C5, GTPBP1, GUCD1, GZF1, H3-3A, HABP4, HACE1, HAUS3, HAUS8, HAX1, HBA1, HBB, HBP1, HCK, HEATR6, HEBP2, HECA, HECTD1, HECTD2, HECTD4, HERC2, HERC3, HERPUD2, HGS, HHAT, HHEX, HIC2, HINT1, HIP1R, HIPK1, HIVEP1, HIVEP3, HLA-DMA, HLA-DMB, HLA-DOA, HLA-DPA1, HLA-DRA, HLA-DRB1, HLA-E, HLA-F, HLX, HMGB1, HMGXB4, HNRNPA0, HNRNPA1, HNRNPD, HNRNPDL, HNRNPH3, HNRNPL, HNRNPM, HOMER3, HOOK3, HP1BP3, HPS1, HPS4, HSF2, HSPA14, HSPA6, HSPA9, HSPBAP1, HSPD1, HTATIP2, HTT, HUS1B, HUWE1, IAH1, ICA1L, ICE1, ICOSLG, ID3, IDI1, IDS, IDUA, IER5, IFFO1, IFFO2, IFIH1, IFNGR1, IFNGR2, IFRD1, IFT140, IFT25, IFT57, IGF1R, IKBKB, IKZF5, IL10RA, IL11RA, IL12A, IL13RA1, IL17RA, IL4R, IL6, IL6ST, IL7, ILF3, ILKAP, ILRUN, INF2, ING1, ING5, INO80, INO80D, INPP5A, INPP5D, INPP5E, INPP5K, INTS1, INTS10, INTS11, INTS15, INTS6L, IP6K1, IPO11, IPPK, IQCN, IQSEC1, IRAK1, IRAK2, IREB2, IRF1, IRF2BP2, IRF2BPL, IRF8, IRS2, ISCA1, ISCU, IST1, ITCH, ITGA2B, ITGAM, ITGAX, ITIH4, ITPK1, ITPKB, ITPR1, ITPR3, ITPRIP, ITSN2, JAM3, JARID2, JAZF1, JMJD6, JMJD7, JMY, JOSD1, JUN, JUNB, JUND, JUP, KANSL2, KANSL3, KAT2A, KAT6A, KAT8, KATNA1, KATNIP, KBTBD2, KBTBD4, KCNH8, KCNN4, KCNQ1, KCNRG, KCTD2, KCTD6, KCTD9, KDM2A, KDM2B, KDM3A, KDM3B, KDM4B, KDM5B, KDM5C, KDM6A, KDM6B, KHDRBS1, KHNYN, KIAA1143, KIF13A, KIF16B, KIF1C, KIF21B, KIF5C, KIFC2, KLF10, KLF11, KLF13, KLF2, KLF3, KLF4, KLF6, KLF8, KLF9, KLHL18, KLHL2, KLHL20, KLHL24, KLHL29, KLHL36, KLHL5, KLHL7, KMT2A, KMT2B, KMT2C, KMT2D, KMT2E, KMT5A, KPNA4, KPNA5, KRAS, KRR1, KSR1, KTI12, KYNU, L1CAM, L3MBTL3, LAMA5, LAMTOR5, LANCL2, LAPTM5, LARGE2, LBH, LCOR, LDB1, LEMD2, LENG8, LETM1, LGALS9, LHFPL2, LHPP, LILRA4, LIMS3, LMBR1L, LMBRD1, LNPEP, LOC728392, LONP2, LONRF1, LPAR2, LPCAT1, LPCAT3, LPGAT1, LPP, LRATD2, LRCH1, LRCH4, LRIG2, LRP10, LRPPRC, LRRC57, LRRC8A, LRRFIP1, LRRK2, LSM14A, LTB, LTB4R, LUC7L3, LUZP1, LY86, LY9, LYN, LYRM9, LYSMD2, LZTS3, MAD2L1BP, MADD, MAF1, MAFK, MAGEE1, MALSU1, MAML2, MAN2A2, MAN2B2, MANBA, MAP2K3, MAP2K7, MAP3K1, MAP3K14, MAP3K2, MAP3K3, MAP3K5, MAP3K8, MAP3K9, MAP4, MAP4K1, MAP4K2, MAP4K4, MAP9, MAPK1IP1L, MAPK8IP3, MAPKAPK5, MARCHF1, MARCHF2, MARCHF3, MARCHF5, MARCHF6, MARCHF7, MARCHF9, MARF1, MAST3, MAST4, MATR3, MAU2, MAX, MBD5, MBNL1, MBNL2, MBOAT1, MBP, MBTD1, MCM3AP, MCOLN2, MCPH1, MCRIP2, MDN1, MECP2, MED10, MED13, MED13L, MED15, MED17, MED23, MED26, MED30, MED31, MED6, MEGF6, METAP1D, METRNL, METTL14, METTL16, MEX3C, MFHAS1, MGAT4A, MGAT4B, MGAT5, MIB2, MICAL1, MICAL3, MICALL1, MIDEAS, MIDN, MIGA2, MIIP, MIMS1, MIMS2, MIS18BP1, MKNK2, MKRN1, MLLT10, MLLT6, MMAA, MMD, MNDA, MNT, MOAP1, MOB1A, MOB3B, MOB4, MPEG1, MPP7, MPPE1, MRGBP, MRM3, MROH1, MRPL39, MRPL9, MRPS25, MS4A1, MSANTD3, MSL2, MTCH1, MTF1, MTHFD2L, MTMR12, MTMR14, MTMR3, MTMR6, MTMR9, MTPAP, MTRFR, MTSS1, MTX3, MUSTN1, MXI1, MXRA7, MYBPC2, MYC, MYH3, MYH9, MYLIP, MYLK, MYO1F, MYO9B, MYSM1, MYT1, MZF1, N4BP2L1, N4BP2L2, NAA16, NAA25, NAA38, NAAA, NACA, NADSYN1, NAGPA, NAIP, NAMPT, NAP1L1, NAP1L5, NAPB, NAXD, NBEA, NBEAL2, NBPF1, NBPF10, NCK2, NCOA1, NCOA3, NCOR1, NCR3, NDE1, NDRG1, NDST1, NDST2, NDUFA10, NDUFAF5, NDUFB4, NDUFB8, NECAP1, NECAP2, NEDD4L, NEK3, NEK8, NEMF, NEXMIF, NFAT5, NFATC1, NFATC2IP, NFIC, NFKB1, NFKB2, NFKBIA, NFKBIB, NFKBID, NFKBIE, NFKBIZ, NFRKB, NFX1, NGDN, NGLY1, NIBAN3, NIN, NINJ1, NIP7, NIPAL2, NIPBL, NISCH, NKAPD1, NKTR, NKX3-1, NLRC3, NLRC5, NLRP1, NME3, NMT2, NOB1, NOD1, NOP53, NOTCH2, NPEPL1, NPEPPS, NPHP3, NPIPA1, NPIPA2, NPIPB11, NPLOC4, NPRL2, NR1D2, NR1H2, NR2C1, NR3C1, NR3C2, NR4A1, NR4A2, NR4A3, NRBP2, NRDE2, NRIP1, NSF, NSFL1C, NSMCE3, NSMF, NSUN4, NT5E, NUB1, NUDT16L1, NUFIP1, NUMBL, NUP153, NUP54, NUP58, NUP88, NXF1, NXT1, OCLN, OFD1, OGT, OPA1, OPN3, ORAI2, ORMDL1, OSBP, OSBPL10, OSBPL8, OSER1, OTUB1, OTUD1, OTUD3, OTUD4, OVGP1, OXSR1, P2RX5, P2RY10, PABIR2, PABPC1L, PABPN1, PACS1, PACS2, PAFAH1B2, PAIP1, PAN2, PAN3, PANK2, PAQR7, PARP12, PARP14, PARP15, PARP6, PARP8, PARVB, PARVG, PASK, PATJ, PATL1, PATL2, PATZ1, PAX5, PBX3, PBX4, PBXIP1, PCBP2, PCDH9, PCED1A, PCF11, PCGF3, PCGF5, PCIF1, PCM1, PCNP, PCNX2, PCSK7, PCYT1A, PDCD4, PDCD5, PDE4B, PDE6B, PDE7A, PDE8A, PDLIM1, PDLIM2, PDPK1, PDRG1, PDXDC1, PDZD8, PEA15, PEAK1, PELI1, PELI2, PER1, PER2, PF4, PFDN5, PGAP1, PGAP3, PGBD3, PGGHG, PGLS, PHACTR1, PHACTR4, PHC1, PHC2, PHC3, PHF1, PHF10, PHF11, PHF2, PHF3, PHF7, PHIP, PHKA2, PHLDB3, PHLPP2, PHTF2, PI4K2A, PI4KB, PIAS1, PIGA, PIGB, PIGH, PIGL, PIK3C2A, PIK3CA, PIK3CD, PIK3IP1, PIK3R1, PIK3R5, PIKFYVE, PIM3, PIP4K2A, PIP4P1, PITHD1, PITPNM1, PKD1, PKIA, PKIG, PKN2, PLAAT4, PLAC8, PLAGL1, PLCB2, PLCG1, PLEKHA1, PLEKHA2, PLEKHF2, PLEKHG1, PLEKHG2, PLEKHM1, PLEKHM2, PLEKHM3, PLEKHO1, PLK2, PLK3, PLP2, PLPP3, PLSCR3, PMAIP1, PML, PMM1, PMPCA, PMPCB, PMS1, PNISR, PNMA1, PNO1, PNPLA8, PNRC1, POFUT2, POGK, POLB, POLDIP3, POLR1C, POLR1F, POLR3E, POLR3F, POM121, POU6F1, PPA2, PPBP, PPFIBP2, PPIA, PPIG, PPIL2, PPIL4, PPIP5K1, PPM1A, PPM1F, PPP1R14B, PPP1R15A, PPP1R16B, PPP1R2, PPP2CA, PPP2R3C, PPP2R5A, PPP2R5E, PPP3CA, PPP4R1, PPP4R3A, PPP4R3B, PPP6R1, PPP6R2, PPRC1, PPTC7, PPWD1, PRDM11, PRDM2, PRDM4, PREX1, PRKAA1, PRKAB1, PRKAB2, PRKAG2, PRKAR2A, PRKCB, PRKCE, PRKD3, PRKRA, PRKRIP1, PRKX, PROSER1, PRPF39, PRR14, PRR7, PRRC2B, PRRC2C, PRXL2C, PSD3, PSMB1, PSMB4, PSMB7, PSMD11, PSMD6, PSMD9, PSTK, PSTPIP1, PTBP1, PTBP2, PTCD1, PTCD3, PTCRA, PTEN, PTGER4, PTGS1, PTK2, PTMA, PTP4A1, PTP4A2, PTPN1, PTPN12, PTPRK, PTRHD1, PUM1, PURB, PWP1, PWP2, PWWP2B, PXDC1, PXK, PYROXD1, PYROXD2, QRICH1, QSOX2, R3HDM2, RAB11A, RAB11FIP1, RAB11FIP2, RAB11FIP3, RAB12, RAB18, RAB20, RAB21, RAB31, RAB37, RABGAP1L, RABGGTB, RABL2A, RACK1, RAD23B, RAF1, RALGAPA1, RALGAPA2, RALGAPB, RALGDS, RALGPS1, RANBP10, RANBP2, RANBP6, RAP1GAP2, RAP1GDS1, RAP2A, RAP2C, RAPGEF1, RAPGEF2, RARA, RASA3, RASA4, RASGEF1B, RASGRP1, RASGRP2, RASSF1, RASSF3, RB1CC1, RBBP6, RBM10, RBM14, RBM17, RBM18, RBM25, RBM26, RBM27, RBM33, RBM38, RBM39, RBM4, RBM48, RBM5, RBM7, RBM8A, RBMS1, RBMX, RBMXL1, RBSN, RC3H2, RCAN3, RCL1, RCN2, RCOR1, RCOR3, RCSD1, RECK, REL, RELA, RELB, RELCH, RELT, REM2, REPS1, RERE, RESF1, RETREG2, REV1, REV3L, RFNG, RFX3, RGL2, RGPD3, RGS18, RGS2, RGS8, RHBDD2, RHBDF2, RHEB, RHOBTB3, RHOF, RHOG, RHOQ, RHOT2, RICTOR, RIF1, RILPL2, RIMKLB, RIN3, RIOK1, RIPK1, RIPK2, RIPOR1, RLF, RLIG1, RLIM, RMC1, RMND5A, RMP64, RNASEH1, RNASEH2B, RNASET2, RNF10, RNF103, RNF11, RNF125, RNF130, RNF135, RNF138, RNF139, RNF141, RNF144B, RNF169, RNF19A, RNF213, RNF216, RNF26, RNF38, RNF41, RNF44, RNMT, RNPC3, RNPS1, ROCK1, RORA, RP9, RPAIN, RPL10, RPL11, RPL13, RPL14, RPL15, RPL17, RPL18, RPL18A, RPL22, RPL27A, RPL29, RPL31, RPL35A, RPL36, RPL37A, RPL5, RPL7, RPLP2, RPRD2, RPS15, RPS15A, RPS16, RPS2, RPS20, RPS21, RPS27, RPS28, RPS6KA6, RPS7, RPUSD2, RRAGC, RREB1, RRN3, RRP12, RRP15, RRP1B, RSAD1, RSF1, RSKR, RSRC2, RTF1, RUBCN, RUBCNL, RUFY2, RUNX3, RYK, S100A4, S100A6, S1PR1, SACS, SAMD12, SAMD4A, SAMD4B, SAMD8, SAP30L, SARAF, SATB1, SAV1, SBDS, SBF1, SBF2, SBNO1, SCAF11, SCAF4, SCAF8, SCAI, SCAPER, SCMH1, SCML1, SCML4, SCRN1, SDE2, SDHA, SDHB, SDK2, SDR39U1, SEC22C, SEC23A, SEC24B, SEC31B, SEC61A2, SEC61B, SECISBP2, SECISBP2L, SEL1L3, SELENON, SELENOO, SEMA4B, SEMA4D, SEMA7A, SENP3, SENP6, SERPINB6, SERPINB9, SERTAD2, SESN3, SESTD1, SETBP1, SETD1A, SETD1B, SETD6, SF1, SF3A1, SF3A3, SF3B1, SF3B2, SFI1, SFMBT1, SFPQ, SFSWAP, SFT2D1, SFT2D3, SFXN1, SFXN3, SGPL1, SGSH, SGSM1, SGSM2, SGTA, SH2B1, SH2B3, SH2D3A, SH3BP5, SH3GL1, SH3GLB1, SH3PXD2A, SH3TC1, SH3YL1, SHFL, SHISA8, SHOC2, SIAH1, SIDT1, SIDT2, SIGIRR, SIGLEC10, SIK1, SIK2, SIK3, SIMC1, SIN3A, SIN3B, SINHCAF, SIPA1, SIPA1L1, SIPA1L3, SIVA1, SKI, SKIL, SKP1, SLA2, SLBP, SLC10A3, SLC12A6, SLC15A3, SLC20A1, SLC22A15, SLC22A5, SLC25A28, SLC25A29, SLC25A33, SLC25A34, SLC25A35, SLC25A37, SLC26A6, SLC2A1, SLC2A14, SLC2A6, SLC30A1, SLC35B2, SLC35D2, SLC37A1, SLC39A3, SLC41A3, SLC44A2, SLC49A4, SLC5A6, SLC66A2, SLC6A16, SLC6A6, SLC71A1, SLC75A1, SLC9A1, SLC9A7, SLC9A8, SLK, SLMAP, SLTM, SLU7, SMAD3, SMAD4, SMAD7, SMAGP, SMAP2, SMARCC2, SMC3, SMC6, SMCHD1, SMCR8, SMG1, SMPD4, SMURF1, SMURF2, SMYD5, SNAPC4, SNED1, SNIP1, SNN, SNRK, SNRNP200, SNRPA1, SNRPN, SNX10, SNX2, SNX25, SNX3, SNX6, SNX9, SOCS5, SOD2, SON, SOS2, SOX4, SOX5, SOX6, SOX7, SP100, SP4, SPAG1, SPARC, SPATA2, SPATA20, SPEN, SPG7, SPIB, SPIN1, SPOCK2, SPOPL, SPPL2B, SPSB3, SPTBN1, SQSTM1, SREBF1, SREBF2, SREK1, SRRM1, SRRM2, SRRT, SRSF11, SRSF5, SRSF7, SRSF8, SSB, SSBP1, SSBP4, SSH1, SSH2, SSU72, ST14, ST3GAL5, ST6GALNAC6, STAM, STARD10, STARD9, STAT5A, STAT6, STIM2, STK10, STK11IP, STK16, STK24, STK25, STK38, STMN3, STMP1, STRAP, STRBP, STRIP1, STX12, STX3, STXBP3, STXBP5, SUB1, SUCO, SULT1A1, SULT1A3, SUN1, SUN2, SUPV3L1, SURF1, SUSD1, SUSD6, SVBP, SVIP, SYF2, SYNGR2, SYNGR3, SYNJ2, SYNPO, SYPL1, SYS1, SYTL1, SZRD1, SZT2, TAB3, TACC1, TADA2B, TAF1, TAF10, TAF1C, TAF5L, TAF8, TAGAP, TAGLN, TAGLN2, TAMALIN, TANC2, TANK, TAOK3, TAPT1, TARBP1, TARDBP, TASOR2, TATDN2, TAX1BP3, TBC1D10C, TBC1D12, TBC1D22B, TBC1D25, TBC1D5, TBC1D9, TBP, TBPL1, TCEA1, TCEA2, TCF12, TCF20, TCF25, TCIRG1, TCP11L2, TDP1, TECPR1, TEN1, TENT4A, TENT4B, TENT5A, TEP1, TEPSIN, TERF1, TET2, TET3, TFAM, TFDP2, TFE3, TFEB, TFEC, TFR2, TGFB1, TGFBR1, TGFBR2, TGFBRAP1, TGIF1, TGIF2, THAP12, THBS3, THEMIS2, THUMPD2, TIA1, TIAL1, TICAM1, TIGD1, TIGD3, TIMM23, TLE1, TLE3, TLE4, TLE5, TLN1, TLNRD1, TMBIM4, TMC6, TMC8, TMCO4, TMED5, TMED6, TMEM127, TMEM129, TMEM131L, TMEM163, TMEM167B, TMEM175, TMEM183A, TMEM185B, TMEM219, TMEM231, TMEM242, TMEM259, TMEM273, TMEM43, TMEM59, TMEM62, TMOD2, TMUB2, TMX4, TNFAIP3, TNFRSF10A, TNFRSF10B, TNFRSF10D, TNFRSF13C, TNFRSF14, TNFRSF1B, TNFSF12, TNFSF13, TNFSF9, TNIP1, TNIP2, TNK2, TOB2, TOE1, TOMM20, TOP1MT, TOR3A, TOX4, TP53BP2, TP53I13, TP53INP2, TPCN1, TPM3, TPP2, TRA2A, TRA2B, TRAF3IP2, TRAF3IP3, TRAF4, TRAF5, TRAF6, TRAK1, TRAPPC10, TRAPPC13, TRIM11, TRIM22, TRIM39, TRIM52, TRIM62, TRIM73, TRIM8, TRIO, TRIOBP, TRIP12, TRIR, TRMO, TRMT1, TRMT2B, TRMT44, TRPM7, TSC22D1, TSC22D2, TSC22D3, TSC22D4, TSHZ1, TSLIG2, TSN, TSPAN17, TSPAN33, TSPOAP1, TSPYL1, TSPYL2, TSPYL4, TSPYL5, TSSC4, TTBK2, TTC21A, TTC32, TTC39C, TTC7A, TTF1, TTN, TUBA1A, TUBB1, TUBB2A, TUBGCP2, TUBGCP3, TUBGCP6, TUFM, TULP4, TXNIP, TXNL1, TYW5, U2AF1, U2AF1L4, U2SURP, UBA2, UBA7, UBAC1, UBAC2, UBALD2, UBAP2L, UBC, UBE2B, UBE2D3, UBE2D4, UBE2G2, UBE2I, UBE2Q2, UBE2R2, UBN1, UBR2, UBR4, UBXN1, UBXN2B, UBXN6, UCK1, UCKL1, UGCG, UIMC1, ULK1, ULK3, ULK4, UNC119, UNC5CL, UPF3A, URB2, URM1, UROD, USF3, USP12, USP15, USP19, USP20, USP24, USP27X, USP30, USP34, USP36, USP38, USP39, USP42, USP7, USP8, USPL1, UST, UTRN, UVRAG, UVSSA, VAMP2, VAMP3, VAPA, VAV2, VAV3, VCL, VEGFB, VEZF1, VHL, VILL, VIM, VIRMA, VMA22, VPS11, VPS13B, VPS13C, VPS13D, VPS33B, VPS37B, VPS51, VPS53, VSIR, VTI1A, WASF1, WASF2, WASHC1, WASHC2C, WASL, WDFY1, WDFY2, WDFY4, WDPCP, WDR11, WDR19, WDR20, WDR26, WDR55, WDR59, WDR74, WDR75, WDR81, WDR82, WHAMM, WIPF1, WIPF2, WNT3, WRAP73, WRNIP1, WWP2, XPO6, XRCC6, XTBD1, YAF2, YARS1, YEATS2, YOD1, YPEL1, YPEL2, YPEL3, YPEL5, YTHDC1, YTHDF1, YY1, ZBED1, ZBED4, ZBED6, ZBTB1, ZBTB10, ZBTB11, ZBTB16, ZBTB17, ZBTB18, ZBTB2, ZBTB20, ZBTB21, ZBTB24, ZBTB25, ZBTB32, ZBTB35, ZBTB39, ZBTB4, ZBTB43, ZBTB44, ZBTB5, ZBTB7A, ZC3H12A, ZC3H12D, ZC3H15, ZC3H7A, ZC3HAV1, ZCCHC18, ZCCHC2, ZCCHC7, ZDHHC14, ZDHHC18, ZDHHC21, ZDHHC23, ZEB1, ZEB2, ZFAND2A, ZFAND2B, ZFAND6, ZFC3H1, ZFHX3, ZFP36, ZFP36L1, ZFP36L2, ZFP91, ZFR, ZFX, ZFYVE27, ZHX1, ZMAT1, ZMIZ2, ZMYM2, ZMYM5, ZMYND11, ZNF101, ZNF121, ZNF136, ZNF142, ZNF160, ZNF165, ZNF18, ZNF207, ZNF211, ZNF23, ZNF236, ZNF24, ZNF251, ZNF254, ZNF256, ZNF26, ZNF263, ZNF266, ZNF274, ZNF281, ZNF286A, ZNF3, ZNF317, ZNF318, ZNF32, ZNF326, ZNF329, ZNF331, ZNF333, ZNF335, ZNF337, ZNF33B, ZNF34, ZNF346, ZNF350, ZNF362, ZNF394, ZNF395, ZNF408, ZNF410, ZNF43, ZNF430, ZNF432, ZNF439, ZNF44, ZNF451, ZNF469, ZNF496, ZNF510, ZNF512B, ZNF513, ZNF529, ZNF532, ZNF548, ZNF551, ZNF567, ZNF571, ZNF581, ZNF586, ZNF598, ZNF600, ZNF605, ZNF628, ZNF638, ZNF639, ZNF644, ZNF655, ZNF664, ZNF669, ZNF675, ZNF689, ZNF711, ZNF746, ZNF75A, ZNF766, ZNF775, ZNF783, ZNF791, ZNF8, ZNF805, ZNF814, ZNF821, ZNF827, ZNF83, ZNF836, ZNF839, ZNF84, ZNF844, ZNF846, ZNF853, ZNF862, ZNFX1, ZRANB1, ZSCAN18, ZSCAN25, ZSWIM8, ZXDA, ZXDB, ZXDC, ZZEF1, ZZZ3

Column: 41375_2019_392_MOESM7_ESM.xlsx-MBC_signature_genes-Unnamed_2
Caption: downregulated in prePBs and PBs compared with MBC (Supplementary Fig. S8A and Supplementary Table **S4**)  Supplementary Table S4
Genes (771): ABCC1, ABL1, ABT1, ABTB1, ACACB, ACRBP, ACSF2, ADAP1, ADARB1, AFF3, AHI1, AHNAK, AKAP10, AKAP13, AKAP8, ALKAL2, ALOX5, AMPD3, ANK3, ANKS6, AP5B1, APP, ARAP2, ARB2A, AREG, AREL1, ARF1, ARHGAP17, ARHGAP21, ARHGEF1, ARHGEF10, ARHGEF10L, ARK2N, ARL4A, ARL5A, ARL6IP4, ARMC8, ARRB1, ARRDC2, ARRDC4, ATF6, ATG14, ATG4D, ATP8B1, ATXN1, AUTS2, B3GNT7, B4GALT1, BACE2, BACH1, BACH2, BAIAP3, BAMBI, BANK1, BCL2, BCL2A1, BCL3, BCLAF1, BCR, BEND4, BHLHE40, BICRA, BIN1, BLK, BLOC1S2, BLOC1S4, BMAL1, BMI1, BNIP3L, BRD3, BRPF1, BRWD1, BTBD9, BTNL9, C11orf58, C11orf96, C12orf42, C4orf46, CAMK1D, CAMK2N1, CAMKK1, CAPN2, CAPN3, CARNS1, CASP8, CAST, CASZ1, CBFA2T3, CBX4, CBX6, CBX7, CCDC141, CCDC50, CCDC66, CCDC93, CCL28, CCL5, CCNJ, CCNT1, CCNT2, CCNY, CCSAP, CCZ1B, CD1D, CD22, CD24, CD37, CD47, CD48, CD72, CDAN1, CDC14A, CDC42SE2, CDK5R1, CDKN2D, CEBPZ, CELF2, CELSR1, CENPV, CEP164, CFAP184, CFLAR, CHD6, CHKA, CIB1, CIITA, CIZ1, CLEC2B, CLIP2, CLK4, CLNS1A, CLTA, CLU, CMTM7, CNNM2, CNNM4, CNR1, COG3, COL18A1, COQ10B, CPEB2, CR1, CREBBP, CRIM1, CRTAP, CRY1, CRYM, CSGALNACT1, CSH1, CSNK1D, CSRNP1, CTNNBIP1, CUX1, CXCL16, CXCR4, CYTH3, D2HGDH, DBF4, DBNDD2, DCAF4, DCAF5, DCP2, DDR1, DDX39A, DDX47, DDX52, DDX60L, DENND5A, DGKQ, DHX36, DHX9, DICER1, DIRAS1, DLG1, DLGAP4, DLL1, DMPK, DNAAF9, DNAH1, DNAJC27, DNMT3A, DOCK10, DPEP3, DPH5, DPP7, DRC8, DSTYK, DTNBP1, DUSP1, DUSP4, DUSP8, DYNC1LI2, DYNC2I1, DYNLL2, DYRK2, EAF1, EBF1, ECHDC2, EFHD2, EIF3M, EIF5, ELF1, ELK4, EMILIN2, EML6, ENC1, ENGASE, EPG5, ERCC1, ERICH1, ERMN, EZH1, F13A1, FA2H, FAM133B, FAM167A, FAM168B, FAM204A, FBF1, FBLIM1, FBXL12, FBXO21, FCER2, FCGR2A, FCHSD1, FCRL3, FFAR1, FGD3, FGF9, FGR, FKBP1B, FLNB, FLT1, FNBP1, FOS, FOSB, FOXK1, FOXP1, FOXP4, FRY, FRYL, FUS, FXR1, FXYD5, FYRD1, GAB2, GABBR1, GABPA, GALNT10, GALNT11, GATA2, GCH1, GDF11, GDPD5, GFOD1, GNAZ, GNG11, GNG7, GNMT, GNRH1, GOLGA6L10, GORAB, GPATCH2L, GPATCH8, GPM6A, GPR146, GPR18, GPRASP1, GRK5, GSE1, GSK3B, GTF2F1, HABP4, HBB, HBP1, HEBP2, HECTD2, HERC2, HERC3, HHAT, HHEX, HIC2, HIVEP3, HLA-F, HNRNPA0, HOMER3, HPS1, ICOSLG, ID3, IDS, IFNGR1, IFRD1, IGF1R, IKBKB, IL11RA, IL12A, IL6ST, ING1, INPP5A, IP6K1, IQSEC1, IRF2BPL, IRF8, IRS2, IST1, ITGA2B, ITGAX, ITIH4, ITPRIP, JAM3, JAZF1, KATNIP, KBTBD2, KCNH8, KCNQ1, KCTD2, KDM4B, KDM6B, KHNYN, KIF13A, KIF16B, KIF21B, KIF5C, KLF13, KLF2, KLF3, KLF4, KLF9, KLHL18, KLHL24, KLHL29, KLHL36, KMT2C, KRR1, L1CAM, L3MBTL3, LAMA5, LBH, LCOR, LEMD2, LHPP, LILRA4, LMBR1L, LPP, LRATD2, LRRFIP1, LTB, LTB4R, LUZP1, LY86, LYSMD2, LZTS3, MAFK, MALSU1, MAN2B2, MAP2K3, MAP2K7, MAP4, MAP4K1, MAP4K4, MARCHF1, MAST4, MAX, MBD5, MBP, MCOLN2, MCPH1, MED30, MEGF6, METRNL, MGAT4A, MIB2, MICAL3, MIDEAS, MIMS1, MIMS2, MKRN1, MLLT10, MNDA, MOB3B, MPP7, MSL2, MTCH1, MTMR3, MTSS1, MXRA7, MYC, MYLIP, MYLK, MYO1F, NAGPA, NBEA, NBPF1, NBPF10, NCK2, NCOA3, NCR3, NEDD4L, NEXMIF, NFAT5, NFATC1, NFIC, NFKB1, NFX1, NIBAN3, NINJ1, NLRC5, NLRP1, NMT2, NOD1, NOP53, NOTCH2, NPHP3, NPIPA1, NR3C1, NR3C2, NR4A1, NR4A2, NR4A3, NRIP1, NSFL1C, NSMF, NUMBL, OCLN, OPA1, OTUB1, OTUD3, OVGP1, PACS2, PAIP1, PARP8, PARVG, PATL2, PATZ1, PBX3, PCDH9, PCGF5, PDE4B, PDE6B, PDE7A, PDE8A, PDLIM1, PDLIM2, PDPK1, PDRG1, PDZD8, PEAK1, PELI1, PELI2, PF4, PGAP1, PHC2, PHF2, PHF3, PHTF2, PIK3IP1, PIK3R5, PIKFYVE, PIM3, PKN2, PLAAT4, PLAC8, PLCG1, PLEKHA1, PLEKHF2, PLEKHG1, PNMA1, POFUT2, POGK, POLR1F, PPIL4, PPM1F, PPP1R2, PPP2R5E, PRDM11, PRKAB1, PRKAG2, PRKCE, PRR7, PSD3, PSMD11, PSTPIP1, PTBP2, PTCRA, PTGS1, PTK2, PTP4A1, PTPN12, PTPRK, PWWP2B, PXDC1, PYROXD1, PYROXD2, QSOX2, RAB11A, RAB11FIP1, RAB18, RAB20, RAB21, RAB31, RAB37, RABGAP1L, RAF1, RALGAPA2, RALGAPB, RAP1GAP2, RAP2C, RASGEF1B, RASSF3, RBBP6, RBM38, RBM5, RBMS1, RCAN3, RECK, REM2, RERE, RHBDD2, RHOBTB3, RICTOR, RIMKLB, RIN3, RIPK1, RMND5A, RNASET2, RNF130, RNF135, RNF144B, RNF216, RORA, RPL11, RPL29, RPS28, RYK, SACS, SAMD12, SAMD4A, SATB1, SAV1, SBF2, SCAI, SCAPER, SCMH1, SCML1, SCML4, SCRN1, SDHB, SDK2, SDR39U1, SEMA7A, SERPINB6, SERPINB9, SERTAD2, SESTD1, SF3A1, SF3A3, SFI1, SFMBT1, SFPQ, SFSWAP, SGSM2, SH2B3, SH3PXD2A, SH3TC1, SHFL, SHISA8, SIAH1, SIGIRR, SIMC1, SINHCAF, SIPA1L3, SIVA1, SKI, SLC15A3, SLC25A28, SLC25A29, SLC25A37, SLC37A1, SLC39A3, SLC66A2, SLC6A16, SLC6A6, SMAD3, SMAD7, SMAGP, SMC3, SMC6, SNED1, SNIP1, SNN, SNX10, SNX2, SNX6, SNX9, SOCS5, SOS2, SOX5, SOX6, SOX7, SP100, SPATA20, SPIB, SPOCK2, SPTBN1, SREBF1, SRRM1, SRSF5, SSB, SSBP4, SSU72, ST14, ST3GAL5, ST6GALNAC6, STARD10, STARD9, STK10, STK11IP, STK24, STMN3, STRBP, STX3, SUCO, SUN2, SUSD1, SVIP, SYNGR2, SYNJ2, SYPL1, TAB3, TACC1, TAGLN2, TAMALIN, TAOK3, TAPT1, TATDN2, TBC1D12, TBPL1, TCEA1, TCF12, TCF25, TERF1, TFEB, TGIF1, TGIF2, TLE1, TMEM163, TMEM175, TMEM219, TMEM231, TMEM242, TMEM62, TMX4, TNFAIP3, TNFRSF10B, TNFSF13, TNIP1, TNIP2, TPM3, TRA2B, TRAF5, TRAPPC10, TRIM22, TRIM62, TRIM73, TSC22D1, TSC22D3, TSPAN17, TSPAN33, TSPYL2, TSPYL5, TSSC4, TTBK2, TTC39C, TTN, UBAC1, UBAC2, UBALD2, UBE2D3, UBXN2B, UGCG, ULK4, UROD, USP36, USP7, USP8, UST, UTRN, VAMP3, VAPA, VAV2, VAV3, VCL, VILL, VPS53, VSIR, WASF1, WASHC1, WDFY2, WDFY4, WDR11, WDR19, WNT3, WRAP73, YPEL1, YPEL3, YTHDC1, YTHDF1, ZBTB10, ZBTB16, ZBTB18, ZBTB20, ZBTB21, ZBTB39, ZBTB4, ZBTB7A, ZC3H12D, ZCCHC2, ZDHHC21, ZEB1, ZEB2, ZFHX3, ZFP36L1, ZFR, ZHX1, ZMYM2, ZMYND11, ZNF101, ZNF136, ZNF18, ZNF211, ZNF23, ZNF254, ZNF256, ZNF26, ZNF263, ZNF274, ZNF286A, ZNF3, ZNF317, ZNF318, ZNF32, ZNF329, ZNF331, ZNF333, ZNF350, ZNF362, ZNF394, ZNF395, ZNF43, ZNF430, ZNF432, ZNF439, ZNF44, ZNF469, ZNF510, ZNF567, ZNF571, ZNF586, ZNF638, ZNF639, ZNF669, ZNF75A, ZNF8, ZNF836, ZNF84, ZNF844, ZNF853, ZNF862, ZSCAN18, ZSCAN25, ZZZ3
